Paper: PMC2823856
Gene lists read by software from the paper's tables and supplementary files (Rummagene). Names were converted to human gene symbols, whatever the organism studied; row order is not kept.

Column: v1.xml-Table_2-Symbol
Genes (38): THEMIS, SEMA6D, GREM1, ETV1, RAB3B, SYT13, NR4A2, GPR88, RXFP1, LRP1B, GRB14, NR2F2, PLD1, CALB2, EVI2A, TF, FREM3, GLDN, ANLN, ERMN, SEMA3E, RASGRP3, PSD3, NGB, ST18, RBM20, CDKN1C, STXBP6, GPR37, NPY2R, B3GALT2, LRRTM4, SULF1, PPP4R4, ENPP2, UGT8, EPB41L2, SEMA3C
